Paper: PMC4959658 (part 4 of 4)
Source: Rummagene, which extracts columns of genes from supplementary tables. Genes are given as human symbols even where the study used another organism, and not in the table's order.

Column: mbo002162805sd2.xls-infLA72_before-DE_genes_in_L_amazonensis-infected_human_macrophages_relative_to_uninfected_controls_72_hpi_not_accounting_for_phagocytosis
Genes (2060): RANBP1 FCGR2A IFT20 DOCK6 EIF3B BCCIP EIF2S2 JMJD7-PLA2G4B MMADHC CIRSR ANAPC1 FCGRT NDUFAF1 WNT2B SRSF5 SRM ZNF582 CEP70 STARD13 ABHD12B CYC1 LGALSL ATIC STMN3 AQP3 SLCO4A1 RAB40B NR2C1 CBX7 ZNF331 IGSF9 TPSAB1 HLA-B TNFRSF10B ZNF660 KDM5D PBX2 MEF2D HLA-DRA APBB3 STK17A DENR ZSCAN2 CEBPD ACCS ACOX2 ZNF33A TRPV2 TTC31 MEGF6 PSMD11 CSF3R S100PBP ZNF419 WBP1L COPRS NIP7 MCU C2orf69 SLC66A3 PAPLN CCDC191 PROCR PYCR3 ZNF280D GNPTG NECTIN2 PARP6 POLL TFB2M CERS5 AEN ENTPD1 ZBTB40 SAMM50 UTP18 FAM111A C8orf33 FKBP1A ATP8B3 COL6A1 DHX37 HMGA1 NDUFS2 METTL16 MRPS22 ZNF623 RHOA RESF1 NIPSNAP3B MTSS2 RAD51 NPIPB15 NUP214 ILF2 DNAJC5B ZMAT1 APMAP GEM COQ3 GTF2IRD2B RBM19 NUP93 NUP188 BAMBI RMND5B RTKN PSMC3 STAT5B STMN1 CTSG NDUFA9 SLC24A1 RAPGEFL1 TPM3 GYG1 MRPL52 CENPX ZNF302 DLD ADPRH KCNAB1 HLA-DPB1 DUSP23 LRRC59 PPP1R3B RCBTB2 PGD VDAC1 WWP1 ZNF266 GPR155 FXYD5 CPQ ZBED1 PTGDS ZC3H8 PRPF4 NDRG2 LAMA3 METTL22 EFEMP2 CAAP1 DSE GSR FOXP2 EPB41L2 FCGR2B GART LDHA PACSIN2 CCDC152 FLYWCH2 TRIM16 AMMECR1 TCEANC2 HSD17B8 SLC41A3 EIF5B ACTR3 TMEM38B ZNF449 KIF11 ASCL2 FASTKD1 ALDOC CREBL2 FOXO4 SRSF7 MRPS10 PTGIR EIF4A2 IARS2 SLC45A3 HGF ZNF76 LGALS9 PPWD1 NOL10 MSC C1QA CABLES2 TRAF3IP2 SVIP FGL2 CDKN1B ARCN1 MAEA ZNF559 EIF3L EPHB4 RNASET2 CA12 SLC46A3 FNDC3A GPR162 UBE2D2 MAPK13 NT5C SRGAP3 CARD14 NDUFB3 CCDC138 AIF1 DLAT ZNF671 RPS4X PYHIN1 HS2ST1 LSM7 EFL1 MYO15A SORBS3 LACTB DLL1 ITGAM CYB561A3 TOMM22 ZMYM3 TIMM44 SQOR HMG20A CD59 TMEM44 RXRA ACVRL1 TCP11L1 AP2A2 NDC1 ACO1 NRBP1 HARS1 PPARG XPNPEP1 FUNDC2 GATB RAC2 CD58 SAMSN1 TMEM143 WDR5B EIF4G1 TTLL11 SNX3 NPIPB6 LZTFL1 SLC35A5 HBEGF RBM6 GPR17 ADAM12 SELPLG PDLIM7 FKBP1C CCDC28A PSMC6 GNL3 ING5 WHRN MICALL1 DHRS12 TSEN54 SIN3B CEP85L TRAPPC14 PARP11 CCL24 H6PD SPRING1 THNSL2 PHPT1 CCL7 TSPAN31 SETDB2 MCM7 DKC1 ARSD DDX39A ZPR1 WDR27 TNFSF14 ZNF395 M1AP MYBPH PSME4 SPEF2 F13A1 CRK GLRX2 TMEM170B FMO4 ZNF577 EMILIN1 CAMKK2 MCEMP1 AFAP1L1 CD22 AKNA AK8 ACTR10 TP53I3 PABPC4 SLC35F6 FGD5 SEPTIN1 SIDT2 FBP1 SLC24A3 CHI3L1 PLEKHA4 MNAT1 ABTB1 KPNA1 TENT2 INSIG1 TMCO6 CCHCR1 ARSB PLTP EARS2 JUP IER5 MST1 NSMAF PDK4 CHST11 CACNB1 ADAMTS10 CBFA2T3 LDB1 STIP1 EXD2 CUL4B MEFV PSMC4 GOLGA8R ZBTB26 DNAJA2 CPAMD8 HBS1L ITGA4 CLPB SPRED2 CPVL ZC3H12D SMAD1 LAMC1 COASY AZU1 PPA1 VWA8 SHLD1 METAP2 TIMM8A CALM3 CLPTM1 ZFAND4 USP20 GLP2R SMYD5 PKIG EIF4EBP2 LPCAT3 MRPL18 ELOVL5 EIF2S1 GRPEL1 LSG1 CES4A DAZAP2 RBP5 KREMEN1 PTPN18 ZBTB7C IMPDH2 TNFAIP2 LIN7B CACNA1G MS4A6A PDAP1 CD180 PSMC5 NOPCHAP1 CCL28 SNX1 SDHA TRUB2 ADRM1 CTC1 SLC41A2 TIMM50 FBF1 LAT2 ZNF467 SEC13 EEF1E1 PDPN TXN DPP7 ZNF10 IL1RN COL15A1 PRPF19 OPA1 CASP10 TBL1X ADCY8 MBP PSMA5 ERLIN1 KPNA3 TMEM67 FHOD1 PRC1 PEAK1 OLIG1 GLRX3 SDCBP2 GCSH NPIPB5 DCUN1D4 GRK2 SCAPER LRP12 CSTF2 PLEKHF1 EVA1C IGF1 MANBA PDK2 TASL PARVG NME1 OXA1L CCT4 SLC2A4RG TRAPPC6A CD82 RECQL5 TMEM50B GPRC5B SIDT1 BOLA3 CINP MAN2B1 POMGNT2 ELFN2 ANKZF1 PFKFB2 JHY PKM ELMO1 MRPS12 CD14 BCAR1 PBXIP1 GTF3C6 HLA-E CPB1 USP51 DDX1 ZNF133 FUT7 AMY2B HSF4 CCDC149 PHYHD1 TCTN1 BRK1 TRPV5 ABCG1 SLC25A45 ITGA5 NET1 ZNF25 TLK1 PFKP RRS1 ACHE NISCH ARAP3 FBXO36 KCNIP2 ABCD1 ZNF260 PNPT1 C19orf47 CLIC6 AP3S2 ATG5 HAPLN3 RAB11FIP1 FOSL1 RNF141 PRDM1 E2F6 NLK GPR183 NIPA1 DCLK2 B3GNT5 CAPN3 CIRBP PIGS P2RY6 KARS1 PPP2R1A HAUS2 TMEM102 DPP9 ITPR3 BOLA2 CTPS1 DIP2C UTP14A ACOX3 ZDHHC16 TRMT6 GBE1 ARL4A HLA-DQB2 KHDRBS3 PEX26 RAD23B FBXL4 DYRK3 GNE C2 CCNA1 TUBGCP4 ZNF365 ATP5F1B GTPBP4 LIMK1 MCOLN3 ADIRF CIAPIN1 DUSP22 EFCAB13 HSPBAP1 IL1R2 ADAMTS2 PYGL ME2 PHF1 CLK2 NHLRC4 ALDH6A1 SERPINB6 ASTE1 IARS1 CAPZA1 CCDC124 TMEM135 SEMA4C CENPH MS4A7 ST6GALNAC6 ZNF785 MAGEH1 GTF3A APOC1 BEST1 HDGF BMS1 GALNS CCDC88B CSF1 UBE2M NUTM2B USP14 QPCT ZNF517 FXN ANKLE1 HSP90AB1 TRMT61A MPPE1 HPGD L3MBTL4 SEPTIN11 N4BP3 TPP1 SCYL1 KCNAB2 PPBP MTAP PSIP1 MUC12 TTC27 WDR91 FAIM CCR7 AIFM2 LRP5 RPN1 SPPL2B FAT2 PTDSS1 PPP5C AAMP MXD1 COL22A1 TMCC1 SH3BGRL3 RIMKLB ZBTB34 WBP1 RPS6KA2 MEPCE MSANTD3 DNM1 ITIH1 GTF2IRD2 SP140 ST3GAL6 GET4 GLMP PIP4K2C WDR55 RGS3 ADGRE1 MAIP1 HSPA4 PATZ1 SH2B1 FARSB NUCB2 MMP1 ZSWIM4 RAN AQP9 NDUFS1 YPEL3 SIAH2 BAG3 ZNF766 C4orf36 GRIN2C PTGR3 ST13 COX7A2 SLC18B1 EPN2 CRACR2A SET TDG PEMT RCN1 PTBP1 KIFAP3 SERP1 GRAP EZH1 ATP2B2 IMMT NCF4 NLRP1 NRIP3 SPPL2A FGD4 FBXO22 PPP2R3B ITGB1BP1 TNNT1 MRPL39 TMEM8B IQGAP3 DDX21 ACOT7 PPIL1 ABCC5 CR1 AHCYL1 DPEP2 IFT140 ZNF75D TRAPPC9 C5AR2 TMEM217 STAB1 RAB17 TAGLN TMEM79 SLFN11 HOXB3 SPARC ARB2A SEMA5A NKTR XIAP GABBR1 ZNF440 GEMIN4 RAB37 C1QBP POT1 CEBPB ATRN TRAF4 FCMR CNIH4 CNTRL NOP2 SNX4 KCNJ14 LAPTM5 MRPS28 TOR2A DTX1 MBD6 MAP3K1 ZC3H6 UMPS PRMT5 TMEM255A MEP1A NLE1 CFAP44 CCT3 SGSM2 CRYL1 AK1 HCAR2 SLC66A1 SGTA DNAJB11 SPINT1 IWS1 EEF1A1 ADHFE1 INTS1 EIF2A LYAR NRDE2 WDR46 ALG8 ALDH18A1 ITM2B IPO4 PITRM1 UACA CYTL1 HOMER1 ABHD2 PRCP AIG1 CD93 ZNF14 IFNLR1 CFP PCNX4 STAC LDLRAP1 SRPRB PHF7 TARS1 HSDL2 ZNF397 MAP7D1 FBXW5 EIF2B3 SERF1B EIF4G2 DHRS9 ZNF248 L3MBTL1 CLEC2D EEF1A2 CCDC86 CALCOCO2 PES1 ATP1B3 GOLGA6L9 GSN TOMM34 VTA1 VAMP4 FASTKD4 SCAMP2 PNISR VNN2 ZNF697 EXD3 UBE2E2 MME PLA2G2D AKR1C3 MEGF9 APP MRPL47 ERMN GNAI3 MAN2C1 MAST2 VIM CDC14B SELL TNFRSF9 RAB11B HPSE PSMD3 D2HGDH MRPL58 TIMCC PKN2 RNF170 BRIX1 SDC2 ARHGEF6 AGAP9 TBC1D30 PIK3IP1 ANK2 TCP1 IL20RB CITED2 ETFBKMT EIF2B2 HDGFL3 ZNF211 YPEL1 TXNDC16 MRPS35 SLC7A11 NDUFAF6 HLA-C STX1A LEO1 RAB27A NUTM2A EVI2A ALDH1A1 IFFO1 GINS4 EPN1 SLC25A22 FAF2 CLEC10A PIDD1 NOP16 P2RX1 MRPL22 PPM1L UPF3B NLRP12 HSPA6 MRRF TMEM126A GHDC PARVB CHCHD3 GSTO1 ANKRD9 MXD4 DNAJC8 NPL AASDH EHD2 FAM13A ZGRF1 RAB10 ATAD3A LPAR6 PCSK4 PSMD6 RPUSD1 ARRDC4 TENM4 MAPKAP1 CTNNA1 ADAM28 ATPAF2 PSMC1 DGKD TNPO1 RCN3 ALDH1B1 FOXRED2 VOPP1 ENO1 MYLIP SPINT2 SIRPB2 ADA2 TMUB2 CHST15 PGK1 ATP8B2 ITGA2 NACC1 ATP8B4 ACOT4 ACACB KCNS3 TGM2 HSPA9 PLA2G6 STRADB MYC SLC25A35 ZSCAN18 MVP PSMD8 CHST10 SPACA9 CENPN SPP1 TUBB6 CYP27B1 KCMF1 SNAPC5 NDUFAF8 LIMD1 OTOA NRP1 KANK2 JAML RPP40 PIGU NPIPB8 LYZ CDK2AP1 VDR KCNJ5 PGGHG KNSTRN PNMA2 LY86 PDGFC CSF2RB IQGAP2 PDLIM4 PSMD12 MRTO4 NAAA TARS3 SGSM3 SH3RF1 NDUFAF2 ADD3 NOP53 HMOX2 TLR8 MKNK2 AAMDC HTRA2 TIMM10B HMGB2 GPR156 PCMTD2 TMCC3 VMA12 RIOK1 IDO1 IGFBP4 CCT6A ERP29 PSMD2 LRRC51 XRCC6 SEMA6C METTL1 ZNG1A GPAT3 ST14 USP48 SLC2A4 MPZL3 DGKG DTWD1 SLC35H1 MGST1 SMAP2 SLC9A4 TRIP13 PILRB PLIN4 SESN3 CAPRIN2 STX16 FAM167A ATP6V1H GATM ZNF345 AMPD2 FGFR1 OCIAD2 PANK4 SLC39A14 TP53BP2 LILRA1 CHURC1-FNTB ZFP36 LY6E BBS5 ARHGAP25 TNFRSF8 GUSB ATG16L2 PUS7 SLC39A7 KRT79 MGAT1 STING1 ZFP90 WIPF3 CDC42EP1 INPP4B GLIPR2 MTMR2 CEACAM4 TIMM17A LGI2 C1S HIGD1A NIPAL4 IFRD2 SLFN12 SLC40A1 PUM3 EIF3J EEF1AKMT3 PDSS1 UFD1 TRAP1 TRPS1 JAG2 PDCD6IP PA2G4 ELAVL1 PSME3 PFDN1 MTHFR IRAK4 ETF1 SNX12 ARHGEF10 OLA1 PACSIN3 TPX2 SMPDL3A PPP1R14B MYOF ARSG HLA-DMB GIGYF1 RNASE6 UQCC1 MAMLD1 AKAP11 HDAC2 ULK2 SLC39A4 ABCB7 CARNMT1 PLOD2 TPD52 MLC1 RCOR3 UPP1 SLC25A13 SCAMP5 ZNF33B FDX1 EFTUD2 PGAM1 SSC4D CTSF RPS6KL1 SIGLEC1 IFT80 LUC7L VTI1A FZD1 ZNF35 HSPBP1 PTK6 STXBP2 NOS2 MORF4L1 GNRH1 LILRA2 YRDC AK4 FAM227B HLA-DRB1 RMDN3 NDFIP2 MRPL37 C5 PPP1R21 CARD8 TPSB2 RTL10 TPRG1 HTR7 BORCS7 RUVBL1 SZRD1 EBNA1BP2 TAF1B SCO1 TBC1D1 SREBF2 HACD4 ZNF84 ENDOV C1RL YWHAE SELENON SGSH SYCP3 MYO1C MRPL24 ABCB8 MMP9 PPM1G ABCE1 CST7 C1orf54 ZFYVE21 CARF COX6A1 BMP1 PAICS TPSD1 DBR1 IMP4 HLA-DPA1 ABCG2 USP39 TRIM66 ALAS1 FARSA LHFPL6 ZNF704 ALYREF OSM BCAS2 RALA PCED1B CRTC1 PTP4A1 PRKX NHS PLEKHO1 DCSTAMP RRP36 TIGAR R3HDM2 PAIP2B MYCL BTN3A1 TYROBP HSBP1 ANKMY1 AP1S2 SARDH CPEB1 MTHFD1L TPM4 ZNF516 ATP5MC3 RPN2 CARD16 CDH23 UCK2 STX2 MFN2 PYROXD2 UCHL1 YPEL2 MCRIP2 MREG ZFYVE9 MTX1 CD46 HLA-DQB1 DCAF13 SH2B2 GK PNPLA7 DDX10 PGAM5 MDM4 EMC1 ZBTB3 SUMF2 ATP6V1F ATP1A1 ZBTB18 RCL1 MANSC4 PDGFB IQCC TMA16 TMEM69 EMP2 PSMA3 GAPDHS SUN2 LIF F2RL3 ZNF195 PUDP U2AF1L4 TMBIM1 G6PD PHACTR2 UQCRC2 LILRB5 IFRD1 CCDC159 CNIH1 TIMM22 OTUD6B NOP58 GGH DHX57 MAPK12 TPD52L2 FH PAQR7 PATL2 NOD1 FCN1 ALKBH2 CKAP4 CD274 NLRP2 PDHA1 PAK1IP1 CDS1 GPN1 DTX4 RPF1 COL23A1 ABCA7 ODC1 ZNF223 SLC16A7 KCNE3 LRRK2 HNRNPM PKN3 ST6GALNAC4 TMEM255B ZNF789 ITGA6 COL8A2 ARGLU1 COL6A2 SEH1L LTV1 CD302 MASP2 RHPN2 KCTD6 VCP SRP72 SFXN1 SANBR GRM1 ICE2 TMEM107 CWC27 CENPE CUL2 ITGA11 DAZAP1 BOLA1 CFD PLK3 GOT2 MAP1LC3A ECSIT RALGPS1 IQCK ZMPSTE24 ITGAD ORMDL1 TGFBR2 APPL2 ARSA SERPING1 WDR1 CCT8 NPIPA1 DNM3 ENOSF1 A2M LINGO3 ATXN7L3B TSKU LGI4 SIN3A SPR EGLN3 ARHGAP26 PHLDA3 BST1 DMAC2 NOXO1 TNFRSF14 ARNT CFAP119 NID1 PHF2 ZNF112 SMC6 KLHL12 UBXN11 ALG1 CYB5R1 KLHL36 N4BP2L2 CSAD DDX55 TNFRSF10A BAX RUBCN YES1 HELLS ZNRD2 MICU2 UCHL5 SLC9A9 LILRA6 PSMD13 EIF4A1 ZNF418 RAB5IF ADGRE2 ITGAV BZW2 G0S2 VDAC2 C1orf226 DZIP1L PHF10 TUBG1 GPALPP1 TANGO6 CKB N4BP2L1 CST3 PFKFB3 B4GALT2 TMEM52B HSD17B11 EZR ATP5F1C TRMT2B C1QC CREBZF CCT5 SPATA7 BMF ANKRD42 MAP3K14 SLC52A2 PRELID3B PUS1 TRPC1 ACSM4 MXI1 HSD11B1 EIF4B SLC25A3 CNOT11 CTNNAL1 HK3 TAGLN2 SERPINE1 RCC1 INTS6L SLC35A1 C1R KLHL42 NRDC CPED1 GARNL3 LIPA TBXAS1 SULF2 GAS6 TSPAN3 TNFRSF12A RASGEF1A ZCWPW1 ALOX15B VBP1 CCT7 JPH4 KEL WWTR1 VPS36 MAN2B2 CCDC88A NFKBIB HGSNAT BBS2 CAVIN1 RNF6 ABHD5 LAP3 MATK CLDN12 XRCC4 HMGB1 CS TIPIN TSPAN10 CCDC102B MMP14 EFHC1 KCNQ1 HK1 HEXD MTCH2 GALC SLC35F2 SPATS2 YWHAG ZNF354B SFXN4 GRN CYCS DNAAF2 CALCOCO1 CYSLTR1 LRRCC1 TMEM42 HDAC6 CLCN5 ADGRE5 TOR1A INKA2 SH3BP1 PDSS2 HSPA5 STRAP ALDH1A2 CPNE8 COXFA4L3 IGFLR1 EDA GALNT3 S100A1 NDST2 AKR1C2 ZNF700 GPR153 TSLIG3A TTC12 COA5 PPP4R1 ABCC3 PAQR6 C22orf39 LOXL3 TLR5 THOP1 UQCRC1 LSM14B GSDMB BTN3A3 HERC6 NCS1 GPR27 SLC25A16 PMEPA1 ERLIN2 PLS1 GFUS NRBP2 ADIPOR1 SLC25A4 ENTHD1 BACE2 NUP88 CERKL COPB1 ARPC2 ACTG1 CCDC150 SLAMF9 LILRB4 PHLDA1 PEX11G CDK18 FBXO28 GNL2 TRIB1 DENND4B ARL14EP RARRES1 EML4 CORO7-PAM16 FGD3 PSME2 RETREG1 SHOX2 CCT2 PSMD14 GLCCI1 VPS26A ZDHHC9 TMED9 YWHAH HDHD2 IRF6 CCNY VNN1 FAM161B L3MBTL3 ABCA3 YBX3 FMO5 BCAP29 IL11RA CRBN CCZ1B KCNN4 CACNB3 CXCL12 MNMIP1 BCL2A1 ZNF396 MPEG1 CD151 IQCN PRMT2 CRYZ SLC16A5 UNC5A ZNF624 SMPD3 ATF6B TCN2 HLA-DQA2 PAPOLA ZNF862 ABCA1 TUBB SENP7 SUPV3L1 TSPAN4 RRP12 PCCB GNG5 MRPL21 SSPN NADK SLX9 ANKH DRC12 TM9SF4 ADARB1 SP3 KIAA1143 EIF2B5 SLC25A10 TJP1 PSMB6 PPP1CA WWC3 PNO1 SMAD3 NUDT15 MLLT3 ACTR1A NPIPB4 SUN1 NTMT1 ARRDC2 ARHGAP24 NOB1 SSR4 LMBR1L SLC16A3 RRP7A SPOCD1 FAM156B PTGES EPB41L1 ZNF83 IRAK3 RRP1 NRIP2 NMNAT3 STX1B ULBP2 FLVCR2 CASZ1 POLR3B ARMH1 DCUN1D5 TUFT1 SLC7A7 AUP1 DCP2 NSFL1C SLC7A1 POLE4 LETMD1 ALDOA SLC67A1 NPHP3 CIROZ KLC4 VARS1 VAMP1 GCSAM SLC35A3 CRTAM TPI1 GEN1 PLXNB1 PSPH RGL2 GAB3 TPT1 HDAC5 ARL8B RGS20 DNAAF9 RAB1A SLC35E2B SLC45A4 SEZ6L CTTNBP2 GPNMB TCIRG1 ANXA1 ECE2 KLHL13 PLPP6 ACBD4 LIPT1 BCAS3 EIF6 CEP120 ITGB7 GNG12 CLU PTGR1 JADE2 MYDGF B4GALT4 BBC3 ASMTL WDR11 GPD1 PSMB5 TLR7 AMIGO2 PWP1 NPC2 GGCT RPL10 BNIP1 SLC30A4 EFR3B FOLR2 PAQR5 FAM120AOS AMOTL1 NOP14 CNR2 DDX49 COBLL1 STAP2 RINL GFM1 TRPV6 DDX27 AKIRIN1 ST6GALNAC2 NR1H3 UTP4 CCDC125 RBFOX2 MAP4K1 WDR76 ZC3H15 SPN DLG4 CCAR1 METTL2A ACSL1 SLC28A3 MFSD12 NAA50 PKD2 ANKRD28 SUPT5H TFDP2 ALOX5AP PPP2R1B SOAT1 PNP NABP2 TMEM163 ZNF160 CCDC57 SNX29 HSPD1 OSBPL5 TMEM175 TXNDC17 TNNT3 NCDN MTHFS RASGRP4 POP1 SSBP2 MRPL17 DYNC2H1 GAA PROCA1 TMEM138 PPP1R3E AP1G2 HSP90AA1 HPS1 SMARCD3 KPNA2 LMTK1 TENT5A HSD3B7 NOTCH1 SIRPB1 MMP8 SLC37A3 ST8SIA6 MAP3K12 HNRNPAB TMEM80 STOML2 PSMD10 CD37 SURF4 TOMM40 P4HA2 UBQLN4 GPATCH4 PLK4 PITPNM2 LETM1 PHB1 HLA-DRB5 PBLD LARS2 ARHGAP27 ZBED8 SECTM1 EIF5A TMEM132A SLC35B1 IL27RA NELFCD SGMS1 PTK2 MIB2 TMX2 TLR2 NAA15 CYP2U1 ANXA2 SMG9 HEXA CCNG2 MEI1 PPIF POU6F1 MRAS TXNL1 KCNMB4 H2AC6 LRRC4 DNAJC6 AGAP2 PSMG1 PTTG1 RDH10 ATP6AP2 RAI14 ORMDL2 HLA-DMA ERGIC1 PDE12 CYBB GAL3ST4 CLUH TFG EPS8L1 WDR17 ACRBP MTRF1L POMP TOM1 ARL4C WDR4 ZFP36L1 SRPX GHITM TMC6 ADCY9 THAP7 DNAJC2 NHP2 MAOA LIMS2 C2orf68 SLC37A2 GNPNAT1 GSPT1 CYBRD1 NDRG4 UBA2 HYOU1 TMEM45B LONP1 SYNCRIP SELENOP ITPKC ZNF571 TUFM PSMC2 SPHK1 MBTPS2 EPM2AIP1 CD163L1 LAMB3 HLA-DQA1 RNF44 RNPC3 TBC1D10C TIPRL LLGL2 ATAD1 FTSJ1 TNFRSF18 SLC67A2 QTRT1 ZSCAN9 PPAN STRBP PBX3 NSMCE4A SERPINF1 MTURN ZNF417 NOMO1 ID1 TNFRSF1B DMD AKR1C1 CXCR1 FNDC4 RAB13 XRCC5 COX7B SLC25A17 BLOC1S4 ADAM15 SLC35G1 AFF1 BFAR CLSTN3 PEX14 RRP9 PPP1R14C CDKN1C PSMD7 SSR3 EIF3C NOL7 IL7R FAM184B KIF1C LILRB2 CRTAP PSD3 ENO2 RNASE1 FAM193B ITGA9 NCLN CDK5RAP3 TSEN2 SRRD IL18BP NDUFAF4 DDX24 SH3PXD2A DNAH1 PLRG1 CENPT ENGASE PGAM4 PILRA BCAP31 GOLGA7B CACNA1F LRP11 ING4 BYSL SLC35E4 EIF3CL SEPSECS TCHH PEAK3 NOMO3 TXNDC11 FNBP1 IL1R1 CD99 PPP3CA APOE USP21 ZNF554 ZMYM6 CTTN KCTD18 CTSL CCDC170 PPIC ENTPD4 PSMA7 NMT1 PDGFRB EVC2 MPHOSPH8 CD74 TIMM10 APH1B NOC2L GAPT MACC1 BOLA2B IL12RB1 RB1 PLEKHG4 ANG ELMOD3 MAGEF1 PDXDC1 MOB4 ZFP14 RARS1 HLA-DOA PARP8 PSMD1 MRPL19 YARS2 IL10RA MYO1A SBF2 FBXO15 SLC25A39 DPH2 ZDHHC21 GNG2 RBP1 ZNF528 METTL27 CD276 PGM2 LAT CORO1C PMM2 SYNJ2 MMP7 RTN4 CALML4 SLC15A2 LACC1 HTR2B YARS1 SLC75A1 ANTXR2 LY9 TLE1 AIMP2 CDK5 AOAH MUTYH SLC22A4 DPP3 PPFIBP2 FUCA1 DCAF8 RSRP1 TSHZ1 INPP4A PAN2 PHYHIP UGGT2 TESC ASPRV1 SLC49A3 GGT7 DCTPP1 TWNK RBL2 CCL17 MRPL4 SHTN1 MYOM1 SLC25A32 GARS1 CDA TESK2 ABCF2 PRPS1 YKT6 BBOF1 PTPN7 FAAH MRPL42 PHYKPL MRPL3 BMP8B RHOU PSMA6 SEC31B KPNB1 TSFM PIP4P2 SLC7A5 ZNF512 MFSD11 MAPKAPK2 FAM219B SPRYD7 NEK3 PID1 SACK1G CD4 TMEM248 SLC12A8 NUCB1 NR3C2 SLC20A1 PGBD5 PRRG1 HCCS RPGRIP1 CNIH3 ERGIC3 DPYSL3 HAAO MIF4GD PELO SELENOM ELOC SRP68

Column: mbo002162805sd2.xls-infLA72_before-Unnamed_1
Genes (2051): LILRA1 POT1 ST3GAL6 TOR2A CPED1 PYROXD2 IARS2 PAQR6 THNSL2 VDAC1 GGH SMAD1 SCYL1 ZNF766 LGI2 NHLRC4 PDE12 CUL2 DHX37 HBEGF ACTR10 SEZ6L TBC1D7 DRC12 DNM1 CIRBP WBP1 SMC6 XRCC5 ZNF512 SYCP3 LAT CEACAM4 SSC4D STX1B SIRPB1 RAPGEFL1 SQOR RIOK1 LETM1 PPP5C SPRED2 JHY CDK18 HSPD1 ZNF354B DCUN1D5 TSPAN3 CTSG MRPL21 PDGFC TXN KLC4 TOMM22 MORF4L1 SIDT2 ACSM4 TIMM10B METTL1 RMDN3 ING4 SRSF7 CSF1 SANBR COX7B KCNIP2 METAP2 EIF2S2 CYC1 KNSTRN YWHAG ARHGAP24 ZNF623 MAPK13 NOMO2 CWC27 NDUFS2 DCP2 STRBP ERLIN1 CXCR1 TGM2 PHACTR2 TPSB2 ZNF260 COX7A2 PSMC4 TRAPPC14 SERPINB6 RAB11B PKN2 PYCR3 NOB1 H6PD NOD1 TRAPPC9 IL7R DAZAP2 MTHFD1L ITGB1BP1 NLRP12 MPHOSPH8 ZBED8 SPPL2B ZNF112 PTBP1 BBOF1 P2RY6 RCN1 GPR156 FNDC3A SDC2 EIF3C MRPL37 PRPF4 AIMP2 SLC35E2B TPSAB1 U2AF1L4 ATAD3A ARRDC2 GLMP H2AC6 RPS6KA2 ORMDL2 ME2 ATP6AP2 POLR3B CCDC88B SEH1L GYG1 FBXO28 TIMM17A LRP12 GATB MCEMP1 CCT4 ARGLU1 CRYL1 SDHA CDKN1B MST1 CD58 ADHFE1 FAF2 HSD17B11 TRPC1 XRCC4 HDAC6 ATPAF2 ZCWPW1 SIGLEC1 PARP6 PPP1CA NUTM2B RNASET2 SRPX C1orf226 CYB561A3 ATP2B2 GK PRRG1 AOAH MYOM1 RXRA GTPBP4 FCN1 TAF1B SDCBP2 FGD5 DDX24 NID1 TIMM10 TRAP1 PTTG1 HLA-DQB2 NPL PIK3IP1 METTL16 EVI2A JAG2 METTL22 ADRM1 IWS1 SLC9A9 SCO1 LAT2 ZNF395 ARL4C IL20RB TSPAN10 CEP85L IFFO1 NUCB2 BOLA3 STAP2 PUDP MAGEH1 SLC28A3 GTF2IRD2B SNAPC5 PHYHIP MAMLD1 M1AP SLC7A7 PSMD1 PRELID3B PCED1B NDUFA9 PCCB ADCY8 PHYHD1 SEC13 TRMT61A CCL17 PGAM1 GEMIN4 DCAF8 TXNDC11 RRP36 ZNF467 TNFRSF10A ZC3H12D CNR2 TMEM107 NCS1 TMEM52B DCUN1D4 LSM14B C2orf68 NOTCH1 GFM1 PSMD12 NFKBIB KIFAP3 HDGF NOP58 ZNF571 HLA-B CLSTN3 HACD4 IQCC SLC67A1 EEF1E1 MYOF LRRC59 CST7 HSBP1 UQCRC1 UBE2D2 ZSCAN18 KLHL12 ITGA6 ELFN2 CCL28 PSIP1 BACE2 FARSB C8orf33 BTN3A3 ATG5 NOP14 IGFBP4 TMEM143 AIFM2 RAI14 MRPL39 ANKLE1 MRPL47 HS2ST1 PLA2G2D RAB27A TMEM79 ERP29 CREBZF MRPS10 CSAD RNF170 WHRN NABP2 ATP6V1F RGS20 CD302 NOP53 VOPP1 ARPC2 WDR11 MLC1 SRP72 C4orf36 TDG NAAA LAPTM5 SLC37A2 HTRA2 ACRBP TBXAS1 ITIH1 FASTKD1 TMEM175 SRSF5 TTLL11 ST6GALNAC2 BRIX1 TXNDC17 PPAN SESN3 CD37 CRK NPC2 BNIP1 TPSD1 SEMA5A CDK2AP1 ITGB7 SPOCD1 SLC35B1 TNFRSF8 PRPF19 PFKFB2 MBP BMF VIM JPH4 C1QC NUCB1 CDS1 MME DPEP2 TUBB6 APMAP PHF2 MPEG1 STOML2 L3MBTL1 TMCC3 HMGA1 AAMDC CNIH3 TMEM8B EIF2B2 PPP1R14C NLE1 MATK ARNT CD93 UCHL1 KCNE3 TIMCC TM9SF4 TSKU ZNF133 RPS4X ZNF440 HSP90AA1 VARS1 SLC20A1 IMP4 TSPAN31 IARS1 SH3PXD2A COL8A2 CLU TMEM163 ZBTB3 CSF3R XIAP OPA1 HLA-DMA HERC6 WDR46 FZD1 PSMD6 PSMG1 AHCYL1 GNL2 PMM2 PHPT1 WDR55 PDHA1 ZFYVE21 MEGF9 CEP120 BAX ARMH1 USP20 CCT7 CA12 GNL3 MASP2 PEAK1 TPT1 SMPD3 GAPDHS SLC16A3 MSANTD3 FCGR2B ZNF624 PACSIN3 DLG4 SERPINF1 NR3C2 GRM1 EVA1C PGM2 CDC14B COL6A1 CEP70 LAMC1 DAZAP1 ERGIC3 KCNJ14 EML4 AEN MLLT3 DCAF13 CLCN5 STX2 TENM4 GSN AP1S2 ADAM12 CD274 CR1 SBF2 CYP27B1 STK17A TASL TMCC1 PSMC1 DDX10 FASTKD4 MCM7 FAM184B DDX39A ANTXR2 ADAM28 MCOLN3 TPM3 MRPL18 CYBRD1 CDK5RAP3 CITED2 POP1 LYZ VTA1 PSD3 ZNF160 PSPH SP140 NOC2L ZSCAN2 NDST2 TUBB TCTN1 CARD8 TLR7 ENTHD1 MSC TPD52 STX16 MXD4 MRPL4 SARDH HDAC5 LGALSL FARSA NCDN ABCE1 LOXL3 LACC1 ALDH6A1 SLC7A1 GPR162 TESC WIPF3 PHYKPL CARD16 FGD3 ATIC LHFPL6 FDX1 EIF5B HLA-DOA IL1R1 TUBGCP4 ALKBH2 CRACR2A INTS6L BEST1 DPH2 ZFP36L1 CASP10 TSEN54 PACSIN2 NSFL1C TRIM66 LYAR HSF4 SCAMP2 DKC1 PGGHG FAM161B SUMF2 SLC24A1 MICU2 N4BP3 SCAMP5 NAA50 PATZ1 DMAC2 CD22 PSMD14 YPEL1 FXN TNFRSF12A PKN3 MEFV AK1 LIF EMILIN1 ARHGAP26 TOM1 ALDH1B1 FOXO4 TTC12 PPIC NSMAF PPP3CA ACHE SGSM2 PSMA6 STXBP2 CRTC1 ABCG2 HSP90AB1 ADIRF MEF2D PAICS TMEM132A ZC3H15 SLC25A35 SNX1 SLC37A3 PKD2 MAP3K14 ZNF660 PDGFB CCT5 HLA-DRA SNX4 SLC40A1 CD180 PLS1 EGLN3 PUM3 ZBTB40 CARNMT1 USP48 CFAP119 PYHIN1 ABCB7 MIF4GD ACOT4 ZNF789 ARRDC4 ALDOA THAP7 POLE4 HNRNPAB PES1 BORCS7 MFN2 OSM FUT7 PHF10 RASGEF1A ZBTB7C SREBF2 TOMM40 SRRD OTUD6B NUP214 SH2B2 MAP1LC3A PSMD10 TOR1A MEP1A ATF6B ALDH1A1 KIF11 ELMO1 MEI1 PTGIR VDR SAMM50 TIMM22 RAB37 GPNMB ERMN NR2C1 TYROBP TFDP2 PROCR EARS2 COL23A1 PLOD2 SLC25A22 COPB1 AK4 SLC15A2 ZBTB34 HOMER1 ACCS INKA2 TNFRSF18 APPL2 BOLA1 PEAK3 SACK1G MYDGF LAMA3 ZNF365 WDR1 MAGEF1 KEL SERPINE1 NDUFB3 ZNF248 SLC25A17 ALG1 NIP7 MAN2B1 PTPN18 SH2B1 DYRK3 CLK2 POLL ANG EPHB4 COX6A1 WWTR1 GCSH TUFT1 ABCA1 ZNF396 PCMTD2 SLC24A3 GALNT3 CORO7-PAM16 HIGD1A DNAAF9 ING5 PITRM1 CD14 RAB11FIP1 GPN1 NISCH RGS3 EFTUD2 RBM6 CD276 EVC2 PIGS CCDC125 RALGPS1 ZNF76 PSMB6 ITM2B SLC25A10 LGALS9 CREBL2 SLC30A4 ZNF345 ANKRD42 INPP4B APOC1 NUP93 DBR1 IQGAP3 S100A1 HTR2B AKAP11 MYLIP OLIG1 PHLDA1 TXNL1 CDA METTL27 NOXO1 PHF7 PHLDA3 CTTN SLC7A5 CCAR1 PILRB BCAS3 TRPV6 IL10RA ENO1 MREG GET4 CDK5 TLE1 PELO NHP2 LILRB5 CTSL HMOX2 NDRG4 LRTOMT TNFRSF1B SELL MTX1 UNC5A COQ3 RNASE6 BMP1 ZFP14 RNF6 SETDB2 ST13 CTSF PIP4K2C N4BP2L2 ZNF516 MBD6 FH ADAMTS10 BOLA2B TMEM42 SLC67A2 ZFAND4 CENPE MTAP TRIP13 TBC1D1 SRM ARL14EP MRPL22 GARNL3 ULK2 EFHC1 LGI4 L3MBTL3 IGFLR1 ADD3 EIF2B3 NT5C SPHK1 PSMC2 MMP1 LRRK2 BMP8B ST6GALNAC4 SP3 RTL10 AKIRIN1 PCSK4 FBXO36 SURF4 ARSG GTF3C6 LILRA6 PPP1R3B RAN IQCK MRTO4 SNX12 GNAI3 PLK3 GLIPR2 GGT7 EDA FAT2 MRPS28 GALNS PNISR ZDHHC9 S100PBP EIF4EBP2 IRAK3 NIPAL4 MTHFS NDUFAF4 SPEF2 SLC49A3 USP51 CCL7 PSME4 SERP1 HOXB3 MRPL52 PGAM5 SMAD3 SLC25A45 UBQLN4 CPAMD8 ALG8 ABCC5 ATP8B3 SULF2 LEO1 LY6E LIPT1 FAM219B TMEM126A MAEA LIMS2 HAUS2 GOT2 NOL7 RB1 SPRING1 STMN1 CCNA1 SMYD5 TMEM69 PAK1IP1 TENT5A DDX1 PPA1 SERF1B GRPEL1 WWP1 NPIPB4 EPM2AIP1 IL12RB1 IL11RA TCEANC2 ARHGEF6 NRDC SPRYD7 ACVRL1 BMS1 ARSA NRP1 C1RL FKBP1C PSMB5 TRIB1 ABCC3 EHD2 CEBPD CPVL ST14 ZNF75D GRAP CIRSR EPB41L1 TPI1 RAD51 GPR153 TSLIG3A PSMC6 GINS4 GSDMB MAPKAPK2 IFRD2 SPINT2 C1QBP KPNB1 CHST11 ATP1A1 PBLD ANKMY1 PEX11G CHI3L1 RASGRP4 GAL3ST4 RINL CNTRL ABCA3 BTN3A1 PDK2 NRBP1 CCDC191 SH3BGRL3 CD99 CNIH1 LACTB VCP SLC25A32 UTP4 MDM4 DTX1 SLC66A3 UGGT2 AMOTL1 ZNF577 MAP4K1 ELAVL1 OXA1L TIMM8A ADAMTS2 ARL8B PTP4A1 HEXD PNMA2 TCN2 SMPDL3A PEX26 SPR SSR4 UBA2 TANGO6 GHDC CAMKK2 RPN1 N4BP2L1 ALDH18A1 ARAP3 RTN4 CPNE8 SUPV3L1 BBS2 PDCD6IP SLC25A3 SLC16A7 TIPRL GLRX3 LDB1 CRBN HLA-DMB COPRS FGFR1 GEM TIPIN KPNA2 APOE CACNB3 SLC25A13 ABCG1 TCP11L1 TMEM135 FKBP1A FUNDC2 SYNCRIP EIF3J MFSD11 ATXN7L3B RCL1 PLXNB1 BFAR C1QA CD46 TIMM50 DPP3 EPS8L1 TAGLN2 STAC TCIRG1 AMIGO2 NDRG2 MNAT1 SET RCOR3 GSTO1 PKM PLEKHF1 CD59 MTSS2 MRPL17 APH1B ZDHHC21 AP1G2 MYBPH COA5 PGD GPD1 ZNF397 ACOX3 FBXW5 PIGU PDPN DUSP23 ABHD2 CCNG2 DTWD1 CCDC124 NAA15 MANSC4 PGBD5 ALDH1A2 MCRIP2 EIF4B HDHD2 AQP9 NMNAT3 ASPRV1 TMX2 LZTFL1 B3GNT5 SLC39A7 BAMBI UPF3B LILRB2 XRCC6 KDM5D TARS3 AASDH HARS1 UBXN11 DGKG PNPT1 KCNS3 CUL4B SFXN4 GAB3 VBP1 G0S2 ZNF418 LILRB4 BCAS2 GSPT1 ITGA11 MTRF1L CFP ZSWIM4 MAOA ZNF785 TCHH COBLL1 EIF3L PSME3 NDUFAF8 TNFRSF10B ITGA2 NPIPA1 PARVG NOS2 MKNK2 ITPR3 MOB4 MMP8 TTC27 GATM STX1A ZNF211 DLD SH3RF1 GNPTG CCDC149 TTC31 ZDHHC16 VNN2 NPIPB5 MBTPS2 SLC45A4 PLEKHG4 IPO4 NPIPB6 CCDC88A FCGR2C GUSB RBL2 CORO1C OSBPL5 C5 TBL1X ENDOV FAM227B GLCCI1 SVIP CTNNA1 USP39 PKIG EIF2S1 AUP1 TGFBR2 PID1 CACNB1 R3HDM2 CCDC159 ZFYVE9 GAS6 PSMD2 OTOA MCU BCL2A1 ZNF33B C2orf69 HPSE EPN1 CINP MMP14 SLC16A5 APBB3 ATP1B3 CCDC28A FMO5 EBNA1BP2 TCP1 MANBA MYCL JAML ZNF862 CDC42EP1 IL1R2 WDR76 TJP1 CLEC10A B4GALT2 GNE NIPA1 SLC35E4 CCDC57 FNDC4 FOSL1 ZNF700 PNPLA7 NDUFAF2 EIF3CL ENO2 D2HGDH FCMR PAN2 NDUFS1 UCHL5 DIP2C SLC25A39 FAM167A RHOA PDSS2 PDGFRB CTNNAL1 AKR1C1 TP53BP2 LY86 AP3S2 NDUFAF1 SPARC HNRNPM CNIH4 CD82 PSMD8 WDR27 NDC1 CALCOCO2 CD163L1 CTPS1 PPP1R3E SUN1 GAA RHOU LILRA2 EEF1AKMT3 DCSTAMP DDX49 AIF1 RRP12 PAIP2B SPATA7 FLVCR2 ICE2 KCMF1 CAAP1 EIF4A2 FAM111A NMT1 NHS ZMYM3 DNAJA2 PPWD1 KPNA1 PLEKHA4 PA2G4 JADE2 NCLN MRPS22 ZNF223 SENP7 EFCAB13 CHURC1-FNTB ARB2A GBE1 POMP KRT79 DSE KLHL13 TBC1D10C RESF1 STAB1 PPP2R1A THOP1 RHPN2 NRIP2 PRPS1 IER5 TRIM16 ZNF528 GRK2 SELENOP PARP11 MRPL3 GEN1 CLIC6 VAMP1 EIF4G1 SLC39A14 ASCL2 ATP5MC3 CXCL12 COL15A1 P2RX1 SFXN1 TMED9 DNM3 PEX14 CKAP4 NDUFAF6 GPRC5B PPARG FAAH YBX3 SLC18B1 TMUB2 DYNC2H1 SECTM1 ORMDL1 SORBS3 PDSS1 ABHD5 WDR91 STRAP PSME2 MPPE1 PSMD7 IRF6 JMJD7-PLA2G4B RALA EZH1 COL6A2 PTK6 ATP5F1B STARD13 ELOC CAPRIN2 EPB41L2 CD74 ARSB INPP4A OCIAD2 PSMC3 KCNMB4 ZFP90 CRYZ CALCOCO1 UTP18 KANK2 ATAD1 ANKRD28 ZPR1 SLFN12 ADIPOR1 DUSP22 MACC1 WDR5B NOPCHAP1 ACTG1 NOL10 RAD23B EPN2 BCAP29 FOXP2 KHDRBS3 SYNJ2 TARS1 TRMT6 PPM1L CCT2 TNPO1 HTR7 USP14 TMEM50B ACBD4 SGSH KCNJ5 ZNF195 DDX27 LRP11 IFNLR1 TSFM TMCO6 SIRPB2 CENPN YWHAE MRPL19 DOCK6 DZIP1L BBC3 EMP2 HLA-C INSIG1 TRUB2 ATP6V1H RAB17 FAM13A RMND5B MTMR2 AQP3 MFSD12 MRPL42 LARS2 RBP1 MMADHC TMEM248 PDK4 DHRS9 MXI1 TRPV5 PLTP GRN ANKH SGMS1 FGD4 TSEN2 NPIPB15 ZNF280D TNFRSF14 FNBP1 B4GALT4 SLC45A3 EMC1 SLCO4A1 LAP3 EEF1A1 TRPV2 SLC25A4 NRIP3 RUVBL1 PSMA5 STRADB PRMT2 HLA-DPA1 ACO1 CHST10 STAT5B MGAT1 C1orf54 BYSL SRP68 ANXA1 MTHFR NKTR CENPT PDLIM4 RARRES1 ZNF704 TLR5 EEF1A2 AGAP2 UQCC1 CCNY CPB1 PPBP ZBED1 AZU1 EIF4A1 FGL2 HLA-DQA1 BAG3 COASY CYBB IL18BP HBS1L RPN2 ECSIT CST3 IGF1 UTP14A SPPL2A CLEC2D POMGNT2 EIF3B CALM3 CCDC86 PBXIP1 MAPK12 RNF141 RECQL5 HSPA6 NPIPB8 NR1H3 PARVB CCDC170 ENGASE SEMA6C A2M GOLGA7B NPIPB3 SLC35A3 RAB5IF PRDM1 UMPS TMC6 NTMT1 LONP1 PRC1 SLC41A3 MS4A6A PWP1 UCK2 PTGR3 SLC66A1 VPS36 RCBTB2 COXFA4L3 BCAR1 ALAS1 ADCY9 CES4A PEMT STIP1 LTV1 CIAPIN1 PSMD11 MPZL3 TIMM44 G6PD PUS7 SLC2A4 PDLIM7 CLPB MRAS FTSJ1 ZNF582 PGAM4 HPS1 RRP9 UACA TLR8 C2 MRPL58 SSPN ATP8B2 GIGYF1 EIF2B5 PLRG1 TSPAN4 CKB FAIM PROCA1 KIF1C ZC3H8 ST8SIA6 NRBP2 ABCF2 GOLGA6L9 CCDC138 NUDT15 ST6GALNAC6 SOAT1 UFD1 GTF2IRD2 SMAP2 GPALPP1 HELLS DPP7 NSMCE4A DNAJC8 SLC2A4RG ANXA2 ITGA9 NME1 STING1 PAPOLA VMA12 MIB2 CERKL ZNF449 LPCAT3 ANKRD9 C5AR2 MICALL1 TNFAIP2 TMEM80 DPP9 YPEL2 NUTM2A ATP8B4 CCT6A YARS1 KCTD18 LDLRAP1 HDAC2 IDO1 KCNAB2 PMEPA1 ZNF417 ZMYM6 GABBR1 SPINT1 TNFRSF9 ZNF84 MAPKAP1 PFKP ITGAD LLGL2 FCGRT KLHL42 STMN3 PBX2 SIN3A PANK4 PRKX CASZ1 CS ZNF83 ELOVL5 TMEM38B TNNT1 IMMT SLC9A4 IFT140 MAP3K12 PLA2G6 QPCT IMPDH2 HSD3B7 DPYSL3 CFAP44 CCT3 LSG1 LUC7L SMARCD3 MTURN HSPA9 VAMP4 F2RL3 CCL24 PSMA3 LAMB3 IFT80 TUBG1 PPIF HSD17B8 RBM19 CD151 TRAF3IP2 SZRD1 NOP2 ENOSF1 HLA-DRB1 SAMSN1 CLDN12 HK1 RAB1A CYB5R1 MRPS12 PTGR1 RANBP1 HCCS PCNX4 HLA-DQB1 MMP7 ADPRH SIN3B CAVIN1 IGSF9 PILRA NLK RTKN SHLD1 IFT20 CHCHD3 NRDE2 FLYWCH2 ZNF419 APP RAB13 FAM156B CYP2U1 ZNF302 RARS1 CNOT11 HSPA5 MMP9 ADARB1 EZR CABLES2 AIG1 RETREG1 CRTAM IL1RN SIAH2 GNG5 HMGB2 MRRF DGKD NLRP2 CRTAP TFB2M VNN1 LPAR6 TLK1 HSPBAP1 ADAM15 SEPSECS KCNQ1 ZMPSTE24 TMEM138 CCZ1B HAAO TMBIM1 SUN2 ILF2 YRDC TRAPPC6A AMMECR1 CPEB1 RPL10 PLK4 DLL1 HCAR2 RBP5 HMG20A SLX9 RPUSD1 CIROZ DNAAF2 CBX7 GPR27 HAPLN3 ITGA5 PSMA7 TMEM255B NUP88 ZNF559 ENTPD4 KCNAB1 VWA8 YKT6 HSPA4 HSDL2 SLC75A1 DDX55 SRGAP3 GHITM ANKZF1 TMEM255A PTPN7 MYC LMBR1L SLC12A8 HMGB1 ACOT7 LSM7 SERPING1 DNAJB11 MYO1A UPP1 SRPRB ZNF25 FBXO15 CACNA1F NLRP1 CSF2RB ZNF517 JUP GCSAM ABCD1 ZGRF1 RAB40B TLR2 BST1 ZNF266 AK8 GNG2 GLP2R NET1 DDX21 TRAF4 UQCRC2 ERLIN2 L3MBTL4 HGSNAT YWHAH PHF1 FXYD5 EIF4G2 ARCN1 CYTL1 PRCP ATP5F1C FUCA1 TMEM170B RSRP1 DLAT FAM120AOS MVP TNNT3 ZNF14 RAB10 FHOD1 NUP188 SLC25A16 ETF1 SLC35H1 NELFCD CYSLTR1 PTK2 ITPKC PGK1 AKR1C3 TRMT2B LRRCC1 PABPC4 PLPP6 PPM1G CARF MS4A7 PLEKHO1 DENND4B ATRN RNF44 UBE2E2 LDHA CD4 HSPBP1 TBC1D30 HYOU1 MAST2 TUFM P4HA2 BLOC1S4 ZNF331 IFRD1 TPX2 PIDD1 CTTNBP2 SEMA4C PYGL AFF1 LRP5 CCDC152 NEK3 CDH23 CPQ GNPNAT1 WBP1L PTGES ZBTB18 SHOX2 EXD2 PBX3 LRRC4 HPGD YES1 CHST15 ETFBKMT BCAP31 DCTPP1 SLC22A4 EXD3 ABCB8 AMPD2 SIDT1 SLC35F2 ERGIC1 ADGRE1 ITGAV SSR3 NPHP3 ELMOD3 SLC46A3 DTX4 GSR ANK2 MAP7D1 DNAJC2 CDKN1C EFEMP2 NOP16 HEXA DNAH1 CLPTM1 RPGRIP1 FBXO22 GART FAM193B C22orf39 WDR4 TPP1 MUC12 AAMP ZNF671 SH3BP1 EIF2A ITGA4 PIP4P2 PAQR7 SLC35A5 PSMD13 HGF NADK TMA16 KIAA1143 ARHGAP25 ATG16L2 SPN CARD14 SSBP2 LIMD1 PAPLN ZNF33A MAN2C1 PATL2 CFD GAPT RNASE1 IQGAP2 FBF1 CACNA1G PNO1 NECTIN2 WWC3 PRMT5 C1R BOLA2 TIGAR NOMO3 ZNF697 MGST1 HK3 PLIN4 YPEL3 RPP40 DHRS12 KREMEN1 RRP1 ASTE1 PDXDC1 MAP3K1 SLC35A1 EIF6 AMY2B RPF1 ADA2 BRK1 TESK2 CAPN3 F13A1 AP2A2 SLC35G1 PTGDS SPP1 FOLR2 SEC31B TMEM44 ACOX2 RCC1 ACACB TMEM217 DNAJC6 SLC35F6 PPP4R1 ACSL1 CCR7 SUPT5H CCDC102B SLC7A11 CSTF2 SPACA9 CBFA2T3 BZW2 BCCIP CENPH RUBCN KPNA3 TPM4 LINGO3 ZNF554 XPNPEP1 NACC1 ITGAM MRPS35 KARS1 WNT2B POU6F1 AKR1C2 WDR17 ABCA7 UBE2M VDAC2 HSD11B1 PTDSS1 MNMIP1 ARHGAP27 GFUS TXNDC16 PAQR5 RRS1 YARS2 ABTB1 KCNN4 BBS5 SPATS2 MTCH2 SMG9 ARL4A TP53I3 TNFSF14 GALC SNX29 SELPLG PPP2R3B METTL2A PHB1 MEPCE TSHZ1 DCLK2 ANAPC1 MYO15A SCAPER PPP2R1B ZNF35 FCGR2A PITPNM2 SNX3 LETMD1 TAGLN ZNG1A GPR183 OLA1 DNAJC5B ACTR1A CCT8 TPRG1 AFAP1L1 PUS1 AKNA ABHD12B HLA-E NCF4 CCDC150 RCN3 ZFP36 GPR155 PNP CEBPB FBXL4 ARHGEF10 CALML4 PFKFB3 TENT2 TRPS1 MYO1C CTC1 USP21 ENTPD1 TMEM102 CYCS FMO4 KCTD6 LY9 EIF5A MEGF6 VPS26A ZNRD2 GOLGA8R PPIL1 COL22A1 NIPSNAP3B DMD PDAP1 PPFIBP2 LIMK1 LIN7B GNG12 ECE2 NOMO1 HLA-DPB1 HLA-DRB5 MUTYH C1S RDH10 QTRT1 SGSM3 C19orf47 SGTA GPATCH4 SELENON ADGRE2 SHTN1 GTF3A SLC41A2 LIPA ACTR3 GLRX2 PPP1R14B SLAMF9 FOXRED2 SLC52A2 INTS1 PARP8 EFR3B RPS6KL1 PFDN1 ZSCAN9 FBP1 DENR ZNF10 ZMAT1 RGL2 RBFOX2 ZBTB26 MAN2B2 ALDOC KLHL36 VTI1A ALOX5AP ARSD GGCT TOMM34 NDFIP2 TMEM45B IRAK4 LMTK1 E2F6 ULBP2 GRIN2C DHX57 MRPL24 SLFN11 CERS5 RIMKLB RAC2 PSMC5 TMEM67 SLC39A4 CCHCR1 ODC1 IL27RA ALYREF ASMTL GPR17 CAPZA1 PSMD3 ZC3H6 PPP1R21 HLA-DQA2 ALOX15B IQCN MXD1 TFG RRP7A TPD52L2 CLUH GNRH1 RNPC3
